Paper: PMC4838937
Source: Rummagene, which extracts columns of genes from supplementary tables. Genes are given as human symbols even where the study used another organism, and not in the table's order.

Column: srep24841.nxml--Unnamed_5
Caption: by refeeding, 28 of them are members of the nuclear hormone receptor (NHR) family (**Table 1**)  Nuclear hormone receptor genes whose expression changes during starvation and refeedingVDRCYP21HNF4-alphaCARNR1H3RAR-betaHNF4-gammaRAR-alphaPPAR-alphaRXR-alphaNR2E1no homologMineralocorticoid receptorLXR-betaRXR-beta
Genes (9): NR1H3, CYP21A2, RXRB, RARB, NR2E1, RXRA, RARA, VDR, PPARA
